Gene lists read by software from the paper's tables and supplementary files (Rummagene). Names were converted to human gene symbols, whatever the organism studied; row order is not kept.

Genes (5): ME2, ME3, ME1, FAT1, PCDHGB7
Column: 12862_2015_316_MOESM1_ESM.docx-0-Line_4

Paper: PMC4374177
